Paper: PMC8186562
Gene lists read by software from the paper's tables and supplementary files (Rummagene). Names were converted to human gene symbols, whatever the organism studied; row order is not kept.

Column: mmc1.docx-14-Secondary_Structure
Caption: Supplementary data 1
Genes (6): ATP5PF, F3, F2, F5, F8, F7

Column: mmc1.docx-15-Secondary_Structure
Caption: Supplementary data 1
Genes (5): ATP5PF, F7, F3, F2, F5

Column: mmc1.docx-17-Secondary_structure
Caption: Supplementary data 1
Genes (10): F9, F12, F3, F7, F11, F8, F2, F10, ATP5PF, F5
